Source: Rummagene, which extracts columns of genes from supplementary tables. Genes are given as human symbols even where the study used another organism, and not in the table's order.

Genes (10): CPSF1, DTD2, DTL, HBG1, IFI27, SORBS1, SYNJ2, TMCC3, ZNF141, ZNF8
Column: fcell-09-651803.nxml--Gene_symbol
Caption: To obtain candidate biomarkers, the top 10 DEcircRNAs were utilized for detection by qRT-PCR (**Table 1**)  Top 10 differentially expressed circRNAs between two groupsHBG1ZNF8IFI27DTLTMCC3ZNF141C14orf126SORBS1SYNJ2CPSF1

Paper: PMC8174117
